Paper: PMC11881340
Gene lists read by software from the paper's tables and supplementary files (Rummagene). Names were converted to human gene symbols, whatever the organism studied; row order is not kept.

Column: 12935_2025_Article_3698.nxml-Table_2-Target
Genes (5): HK2 PKM SLC2A1 PDP1 PDK1
